Gene lists read by software from the paper's tables and supplementary files (Rummagene). Names were converted to human gene symbols, whatever the organism studied; row order is not kept.

Genes (19): RRP8, ZC3H13, FTO, METTL16, WDR4, RNMT, RBM15B, TRMT61A, METTL14, ZCCHC4, VIRMA, METTL5, PUS10, TRMT61B, TRMT10C, METTL3, BUD23, WTAP, ALYREF
Column: fgene-15-1380746.nxml-TABLE_1-Modifications

Genes (13): YTHDF1, WTAP, METTL3, NOP2, FTO, YTHDC1, YTHDF2, NSUN5, RBM15, PUS10, NSUN2, ALKBH5, METTL1
Column: fgene-15-1380746.nxml-TABLE_2-RNA_modification_regulatory_factors

Paper: PMC11116725
